Source: Rummagene, which extracts columns of genes from supplementary tables. Genes are given as human symbols even where the study used another organism, and not in the table's order.

Genes (11): BIRC5, EGFR, KRT18, SPP1, TNC, TRPM4, TRPV6, TWIST1, VEGFA, VIM, ZEB1
Column: cancers-14-03118.nxml--Markers
Caption: These data outline a four-mRNA-based model to predict the RFS time in BC patients (**Table 3**)  The univariate Cox regression analysis of the selected biomarkers and RFSBIRC5EGFRKRT18SPP1TNCTRPM4TRPV6TWIST1VEGFAVIMZEB1

Paper: PMC9264990
